Paper: PMC4313578
Gene lists read by software from the paper's tables and supplementary files (Rummagene). Names were converted to human gene symbols, whatever the organism studied; row order is not kept.

Column: v1.xml-TABLE_I-Target
Genes (10): AKT1S1, ATG16L1, ATG5, ATG7, FOXO1, FOXO3, PIK3C3, PINK1, RHEB, SIRT1
